Paper: PMC9592170
Source: Rummagene, which extracts columns of genes from supplementary tables. Genes are given as human symbols even where the study used another organism, and not in the table's order.

Column: bs9-4-185.nxml--Gene_name
Caption: HSPCs. Overexpression of KDM5D, on the other hand, prevents DNA damage and leukemogenesis60 (Table **1**)  Genes found on both sexes and their roles in normal and malignant hematopoiesisKDM6AKDM5DCRLF2CSF2RAPHF6
Genes (5): KDM5D, CRLF2, KDM6A, CSF2RA, PHF6
